Paper: PMC12401057
Source: Rummagene, which extracts columns of genes from supplementary tables. Genes are given as human symbols even where the study used another organism, and not in the table's order.

Column: 2076.nxml-Table_1-Unnamed_0
Genes (7): IGH, IGK, IGL, TRA, TRB, TRD, TRG
